Paper: PMC9297641 (part 92 of 92)
Source: Rummagene, which extracts columns of genes from supplementary tables. Genes are given as human symbols even where the study used another organism, and not in the table's order.

Column: 12920_2022_1306_MOESM2_ESM.xlsx-GSE126307-probes
Caption: Additional file 2. Co-expression modules results of datasets
Genes (1300): TNFRSF19, ADRB2, FGA, PDGFC, CCL26, PLXNA1, DEFB103A, KLRC4, FGF12, ARRB1, IL18RAP, CETP, NRP2, DEFA5, PSMD1, TNFSF12, GCG, BMP2, CCL14, RAC3, TGFB1, DEFB106B, R3HDML, EGFR, SEMA6D, ESR1, ELN, TNFRSF25, HSPA6, FABP12, RHOA, ADRM1, NFATC3, LACRT, GCGR, SLIT1, GPR32, CLDN4, ARAF, TNFRSF11B, S100A1, PDGFA, PIK3R3, DEFB116, RXRA, IL18, CCL11, HSPA2, NR1H4, CD1C, DEFB105A, PROCR, SDC3, IL27RA, ZYX, NTF4, CXCL2, PSME1, AKT1, PPP3R2, TSHR, S100A12, PSPN, ICAM2, DES, IL12B, TUBB3, PPARA, DEFB110, CORT, PGR, IL10RA, CCL21, LCP2, TNFRSF18, MX1, FCGRT, DCD, SERPINA3, PDYN, NR2E3, TRH, SEMA3A, FGFR3, CST4, CCL3L1, CXCL5, AGER, CCL3, APOD, SEMA7A, CDNF, DEFB121, CSRP1, PRLR, CCL2, TAP2, GNRH2, CCL13, F2R, PDGFRA, FSHR, CMTM1, IL4R, GUCA2A, CGB8, SYTL1, RBP2, PLAUR, HLA-DRB4, HLA-DPA1, GDF6, ELAVL1, MLN, SLC22A17, CCR1, HRG, PDIA3, PTH, PPP3CB, TNFRSF4, PTPN11, S100Z, IL6R, DEFA1, ULBP3, APOH, CCL8, MC2R, MC3R, PPY, PRF1, GZMB, PTH2R, CYBB, IL31RA, CNTFR, GDF3, RFX5, S100P, LTA, TGFBR2, PSME2, LCN2, NFAT5, INHA, B2M, BLNK, IKBKG, IL17RA, LYN, ACVR2A, PTGER3, NPR1, PCSK2, CD40, ANXA6, GNRH1, CAMP, NRG3, CDK4, XCL2, PGRMC2, LHB, PSMD14, NR2E1, PRLH, KITLG, MAP2K1, RXRG, MIF, MPO, RBP1, PSMC2, IL11, NOD2, PRLHR, JAG2, FGR, VIPR2, LANCL1, MICA, CMTM8, CSHL1, GIPR, GALR2, S100A13, RORB, S100B, ACVR2B, VAV1, OXT, IL25, STAT1, ADRB1, IFNA6, LCNL1, IL2RG, EDN2, INSL6, MTNR1B, PAK1, SEMA3G, ROBO1, DUOX2, IFITM1, DEFB129, IL17RB, AP3B1, IL1RN, FGFRL1, MCHR2, DEFB1, PLXNB1, HLA-DOB, NOX1, GAST, GPR17, OAS1, CARD11, CXCL11, TNFRSF11A, PSMD6, CDH1, RETNLB, PIK3R2, DEFB114, NR2F1, TNFRSF10C, NUDT6, IKBKE, ANGPTL1, MC4R, TNFSF13B, CRHR1, SEMA5B, BRAF, CMTM6, HDAC1, DKK1, SSTR2, CHUK, EPOR, CRIM1, NR1I3, CD86, DEFB112, SLC10A2, ESRRG, RSAD2, MARCO, C3, HSPA8, VGF, UCN, HLA-DMB, CXCL12, ANGPTL2, S100A3, ICOS, EDN3, HAMP, UBXN1, GLP2R, TEK, BPHL, ACVR1C, AGTR2, TGFA, PMCH, MR1, CSH1, PGLYRP1, PYY, FGF23, SBDS, BACH2, LTB4R, APLNR, FGF11, CTSB, TNFRSF9, PGLYRP2, MMP12, BRD8, AZU1, IFNAR2, S100A2, A2M, DEFB108B, CNTF, PPARD, ANGPTL4, IFNGR2, IL20RB, TNFRSF12A, JUN, APOBEC3C, PPP3CC, NRTN, IL1R1, FGF18, IL17F, IL12A, ICAM1, TYROBP, ORM1, FLT1, CXCL13, NOX5, KIR2DS4, IL9R, GRN, ANGPTL5, MAP2K2, SEMA4F, EREG, NCR2, AMH, CCR6, LCK, SSTR5, RFXAP, CLEC11A, ADM2, LTB, VIM, TLR7, PGC, HGF, APOM, CCL17, DEFB119, SHC1, ZC3HAV1, KLRD1, SHC4, SEMA3D, IL20RA, FAM3D, BMP10, FABP6, RAC2, OPRL1, GDF1, PRDX2, PPP3CA, APOBEC3G, OPRK1, NR6A1, CTF1, BMPR2, DCK, EIF2AK2, PTAFR, CD8A, LAT, PLAU, PNOC, IFI30, ULBP2, HLA-DQB1, SCTR, MIA, FGFR2, THRA, S100A14, PDK1, NR0B1, TNFSF9, LTBR, TNFRSF6B, TRPC4AP, OXTR, CD1B, DEFB113, S100A16, GDF9, FGF21, NAMPT, HLA-DPB1, ESR2, IL1A, TK2, MAPK3, MAPK8, TCF7L2, TSLP, ADAR, HSP90AB1, BDNF, TANK, GNLY, PROK1, CTLA4, NPPB, NR2C1, IFNA13, SEMA6A, IKBKB, CX3CL1, IL6, TNFRSF17, DEFB124, CLEC4M, HLA-F, CMTM2, CASP3, CD1D, QRFP, IFNA14, CRABP2, IRF3, LTBP1, FABP7, IFNA8, MAP3K8, MBL2, IL19, PIK3CD, TXK, IL22, NCR3, FGF10, IL17RD, ESM1, CMA1, TMSB10, HTR3D, CD79B, LPA, ARG2, LTB4R2, CCK, DEFB105B, CSPG5, HSPA1B, UCN2, GLP1R, THBS1, PPARG, GH2, NFKBIE, S100A7A, XCL1, IL22RA1, IL2, KIR3DL2, NODAL, NFATC1, KLRK1, FGFR1, IFNA10, PMP2, ACTG1, IL38, IL17A, SEMA3F, DEFB107B, IL18R1, JAK1, VEGFC, IL27, CYSLTR1, CXCL16, IL7R, IFNA7, NOX4, MAPK14, SHC3, IFNA4, PPP4C, HCK, CD3G, ANGPT4, GBP2, NDP, CD247, HNF4G, IL33, TMSB15A, FASLG, CDC42, CD79A, INHBB, PIK3R5, RFXANK, SYK, SORT1, NR5A2, NR1D1, LHCGR, AHNAK, CRLF3, IGF2R, GRB2, STAB2, LTF, CCL3L3, SEMA5A, GALR3, IL9, IAPP, PML, SOS2, IL11RA, JAK2, PSMC3, CBL, ROBO3, CCL22, ORM2, SEMA3E, CCL7, PIK3CG, AREG, PRL, CD70, KIR2DL5A, LILRB3, PTH1R, RASGRP1, AGT, CALCA, KIR2DS3, PLCG2, HTN1, CD4, NR1D2, BST2, NRAS, GPI, MDK, PGLYRP4, TNFRSF14, CSF3R, ISG15, BMP5, INSL3, CCL19, CYLD, SLIT2, PSMD7, KRAS, BMP3, GH1, CGB1, SEMA3B, NR1H2, DEFB103B, ACO1, FGF8, TNFSF11, CCL25, MSR1, FABP4, CCR7, STC2, NFKB1, PGF, INHBC, PLXNA3, F2RL1, IL23A, HRAS, SPAG11B, RARB, RASGRP3, IL22RA2, TRIM22, PIK3CA, CXCL9, PROC, EDN1, LALBA, TLR3, CCL1, PI15, CTSS, NPPC, TGFB3, PRTN3, PDF, AKT2, ERAP1, CMKLR1, LEFTY1, TGFBR3, TYK2, TACR1, SEMG2, PTK2, MASP2, TSHB, PI3, LRP1, GPHA2, CD3E, AVPR2, PSMC4, IFNB1, IL21R, CSF2RB, IL17C, IL1B, CSF2RA, PDCD1, DEFA1B, TYMP, GRP, CSF3, LMBR1L, PSMC5, PTGER2, JUND, BID, FABP2, NCK2, EPGN, INS, RAET1G, IFNG, HLA-DRB5, OASL, CXCL6, CER1, IL32, BTK, ITK, CXCL1, NFKBIA, PTGDR, INHBA, SLC40A1, SOD1, TNFSF13, NFATC4, DDX17, ADIPOR2, SLURP1, CSF1, CRP, REG1A, CSF1R, PENK, PRKCA, KIR3DL3, HTN3, CCR4, CCR10, LMBR1, RLN3, PSMD8, IFNA16, NTF3, MTNR1A, NENF, CCL16, CCL24, NPFF, PTK2B, LCN6, AGTR1, FGF22, PSMD13, KIR2DS5, FAM3C, NEDD4, DEFB134, LCN9, ACVR1B, CIITA, FCGR2B, TNFRSF13B, IL7, RABEP1, HLA-DQA1, TNFSF14, PPBP, AVPR1B, CALCR, TFR2, LIMS1, TINAGL1, TNFSF4, CSK, TLR8, NGFR, LCN15, DEFB115, IFNE, KIR2DL2, SLC11A1, MALT1, TG, RBP5, HCST, ADIPOQ, IL13RA2, IL17B, TNFRSF10A, NEO1, TNFRSF8, IL15, ISG20L2, BMPR1B, PRKCG, NOS1, S100A6, SPAG11A, FGF14, VIP, INS-IGF2, LEAP2, DEFB106A, CD81, S1PR1, PTPRC, GHR, MMP9, AR, DEFB123, DEFB118, SSTR1, FGF2, NR1H3, LEFTY2, FGF13, RNASEL, COLEC12, EDNRA, TNFSF10, SCG2, CD19, ANGPTL6, INHBE, NGF, MPL, FGF19, VCAM1, S100A10, CCR9, LTBP3, SKIC2, TBK1, BMP4, TNFRSF10D, FGF6, BCL10, SAA2, CD209, RELB, HLA-C, PSMD4, TAPBPL, FGF17, FGF5, PTN, IL5RA, SAA1, ANGPT1, PRDX1, CHGA, NFKBIZ, CLCF1, STAT3, CSH2, RAET1L, OPRD1, CXCL14, IL31, CXCL17, S100A11, SLC29A3, PTGER1, PLXNA4, CD40LG, FAM3B, CKLF, PTH2, ITGAL, IL36R, RXFP3, HBEGF, PPIA, HLA-DRB1, OSTN, FSHB, KDR, OGFR, VEGFA, TAPBP, CGB7, LGR6, ACTA1, UTS2, HLA-E, PGLYRP3, PLCG1, NOX3, POMC, IL34, FURIN, NTS, OPRM1, HLA-DMA, TNFSF18, IL12RB2, CXCL10, SEMA4D, SECTM1, GDF11, NFYC, PLSCR1, LGR4, TNC, FCER1G, CCL27, BCL3, TLR1, DEFB107A, NDRG1, CD22, IL10RB, RARG, GHRH, CD8B, CRHR2, TMSB4Y, LTBP4, ARTN, KIR2DS1, PTGFR, KIR2DL4, GREM1, CXCR4, HLA-DOA, PTGS2, KCNH2, PF4, DEFB135, AEN, PSMC1, IRF9, ILK, TGFB2, UCN3, PTGER4, RLN1, ENG, CRIPTO, FYN, NPY, C5, FGFR4, FABP9, CCRL2, CD14, NCK1, SEMG1, GMFG, DAXX, DEFB126, AVP, NR2C2, APOBEC3H, IL17RE, FGF1, CYSLTR2, APOBEC3F, PSME3, UNC93B1, GPHB5, MX2, DEFB128, IFNA1, SEMA4A, IFNA5, BMP7, LECT2, IFNA2, IL2RA, ITGB2, CSF2, SOS1, PDGFRL, IL12RB1, CALR, CMTM3, SPP1, THRB, S100A7, OSMR, DEFB104A, ECD, DEFB127, VTN, KLKB1, HLA-DRB3, SOCS3, CAT, VEGFB, ELANE, NR3C2, S100A9, SEMA4G, PAK4, IFNGR1, IL26, UMODL1, IL5, JAG1, SH2D1A, SFTPA1, PDGFB, BTC, KIR3DL1, GFAP, LCN12, WFDC2, OLR1, HLA-DQA2, HLA-G, FAS, RAC1, RELA, EGF, FABP5, CCL4L1, CCR8, CD244, THPO, PAK6, CXCL3, PSMD2, CCR5, ZAP70, S100A8, VAV2, NFATC2, FABP3, RNASE7, ACVRL1, NOS2, PIK3R1, OGN, FPR2, NRG2, SDC1, CTSE, SFTPA2, RORC, RORA, BIRC5, TNFRSF10B, NFYA, IDO1, UBR1, FCGR3B, NOD1, FGF16, IRF7, IL6ST, PSMC6, PLXNB3, PPP3R1, SH2D1B, GSK3B, LRSAM1, HNF4A, DEFA6, NR1I2, CXCR1, CGA, IFNAR1, CGB2, NFKBIB, NRG1, ITGAV, CD48, ESRRB, LEPR, HTR3C, ISG20, MAPT, FGF4, PIK3CB, CD74, IL1RAP, LCN1, LGMN, PSMB8, TAC1, HTR3B, GIP, TNFSF15, IL2RB, FLT3, CXCR6, HSPA5, MC1R, SEMA4B, PTX3, PLXNC1, ABCC4, HFE, PTHLH, DEFB104B, NPR3, RARA, BMP1, RXFP2, LIF, EBI3, RLN2, IGF1R, IL20, MICB, APLN, RETN, HLA-DRA, S100G, IL4, FGF9, VIPR1, S1PR2, SDC2, PSMD10, BECN1, SERPIND1, ESRRA, SLPI, PLXNA2, KLRC1, SCT, TLR2, IGF1, LTBP2, INSL4, TMSB4X, CR2, TFRC, HLA-A, FIGNL2, BMP8A, GALP, CX3CR1, IL23R, TRHR, CCL23, IFNA17, WNT5A, TAP1, HSPA1L, NRG4, NR0B2, SEMA4C, NMB, ZC3HAV1L, DHX58, IL13RA1, ULBP1, CD28, IFNA21, MLNR, GDF2, RNASE2, HSPA1A, MCHR1, COLEC10, PDIA2, S100A5, MAP3K14, GRAP2, ADCYAP1R1, SEMA6C, KLRC2, CBLB, IREB2, ANGPTL7, TRIM5, CHIT1, HSPA4, IRF1, NR2F2, MET, PRKCQ, IL17RC, GKN1, GHRL, CCL28, GNRHR, CD3D, HDGF, PSMD11, OBP2A, NRP1, AKT3, CHP2, ADIPOR1, RAF1, EPO, ALB, DEFA4, IFNK, PCSK1, GMFB, AMELX, SST, RXFP1, RIGI, IL3RA, CMTM7, CRLF2, SEMA3C, LEP, MASP1, ANGPTL3, SRC, TNFRSF21, GDF10, DLL4, EED, BMP15, C8G, EDNRB, TPM2, NR2F6, AVPR1A, IL17D, VDR, DEFA3, RABEP2, CCR3, FPR1, FLT3LG, FGF3, OSM, GDF5, AQP9, SOCS1, PDGFD, FCN2, PTPN6, CXCR3, CXCR5, CD72, CCL4, NR4A1, SEMA6B, PF4V1, GHRHR, PRKCB, WFIKKN1, GAL, IL15RA, HTR3E, TEC, TNFSF8, NFYB, C5AR1, RXRB, SHC2, LCN8, ERAP2, KIR2DL1, MUC5AC, RAET1E, FLT4, CMTM4, HMGB1, C3AR1, CCL5, IL21, NR4A2, CCL18, INSR, SP1, TNFRSF13C, IL24, PLA2G2A, FOS, SDC4, XCR1, LCN10, GREM2, GDNF, PLXNB2, NR5A1, PSMD5, CALCRL, IL10, PAK3, IL3, TNF, RNASE3, KNG1, SCGB3A1, CMTM5, CRH, CCL4L2, DUOX1, SH3BP2, TNFRSF1B, TLR4, PROK2, IFNW1, BPI, DEFB132, OSGIN1, FCGR3A, NR4A3, CBLC, CREB1, AGRP, HTR1A, TNFAIP3, CCL15, LBP, DMBT1, GDF15, MUC4, CANX, INPP5D, AZGP1, KL, AMBN, TRAF3, PLTP, TOR2A, LIFR, TRIM27, CHGB, STC1, PTGDS, PSMD3, HMOX1, INSL5, CGB5, BMP6, FGF7, BMP8B, NR3C1, IL13, OBP2B, IL16, PAEP, SFTPD, TXLNA, CD1E, NCR1, RBP4, NLRX1, VAV3, HTR3A, ADM, NPPA, TPT1, DEFB125, IFIH1, RBP7, IL33R, NMBR, SPINK5, IRF5, CCL20, CACYBP, GHSR, PAK2, TCHHL1, TGFBR1, LYZ, FGF20, KIR2DL3, HSP90AA1, TNFRSF1A, REG3G, TIE1, CD1A, CD320, TMPRSS6, MAPK1, PLXND1, APOBEC3A, GNAI1, PDGFRB, CRABP1, LGR5, AMHR2, HLA-B, ROBO2, IGF2, MSTN, GDF7, IL1R2, CALCB, BMPR1A, KLRC3, CRLF1, CTSG
